Gene lists read by software from the paper's tables and supplementary files (Rummagene). Names were converted to human gene symbols, whatever the organism studied; row order is not kept.

Genes (13): ALDOA, ENO1, FOXK2, GAPDH, GPI, HK2, LDHA, PDK2, PFKL, PGAM1, PGK1, PKM, SLC2A1
Column: 41388_2024_3052_MOESM7_ESM.docx-0-Gene

Paper: PMC11196215
